Gene lists read by software from the paper's tables and supplementary files (Rummagene). Names were converted to human gene symbols, whatever the organism studied; row order is not kept.

Genes (496): A2M AARD ACOT2 ACSL3 ACSS3 ACVRL1 ADAM8 ADAMTSL1 ADCY2 ADD3 ADGRA2 ADGRD1 ADIPOR1 ADRA2A ADSS1 AGFG2 AKAP19 ALPK2 AMOT ANGPTL1 ANPEP AOX1 APIP APLNR APOD APRT AQP1 AQP7 ARFGEF3 ARHGEF9 ARL6IP5 ARRDC1 ASPA ATP13A2 AXIN1 BCAP31 BCHE BCL2 BICC1 BKGD BNC2 BNIP3 BTC C16orf86 C1orf115 C3 C7 CA2 CA6 CADM2 CASQ2 CBX2 CCBE1 CCDC80 CCDC87 CCL3 CCN2 CCND2 CD200 CD24 CD34 CD99 CDCP1 CDK5 CEACAM5 CENPC CEP126 CES1 CFD CFH CGNL1 CHD6 CHMP1A CHPT1 CHRDL1 CIB1 CLDN10 CLDN8 CLIC6 CLU CMIP CMYA5 CNKSR2 CNTN3 COBL COLEC12 CP CPED1 CRACR2A CREB3L1 CRHBP CRIM1 CRY2 CSTB CTSF CTSK CXCL12 CYBRD1 CYYR1 DAAM2 DAPK3 DCD DCLK1 DCN DDA1 DDR2 DEPTOR DGAT1 DKK2 DLX2 DMD DNER DOK6 DPP3 DPT DPYSL2 DPYSL3 DST EBF1 ECRG4 ECSCR EDA2R EDIL3 EDN2 EEF2 EEPD1 EFEMP1 EID1 EIF6 ELAPOR1 ELAPOR2 ELN ELOF1 EMCN ENG ENPP3 ENTPD3 EPGN EPHA2 EPHA3 EPM2AIP1 EPS8 ERO1A ESM1 ETHE1 EXOSC4 FAT4 FBLIM1 FBLN1 FBLN2 FBLN5 FBN1 FBXL7 FERMT2 FGF2 FGF7 FGFR1 FHL5 FIBIN FIGN FMO5 FOXO1 FREM1 FRMD8 FRZB FSTL1 FTO FZD1 FZD4 FZD7 GALNT11 GALNT16 GALNT18 GALNT6 GAS1 GFRA1 GFRA3 GFUS GLDN GLYATL2 GMPR GPC3 GPHN GPR68 GRB14 GRB7 GSDMC GSN GSTM5 GSTP1 GXYLT2 GYPC GYS1 HAS2 HAS3 HBEGF HDAC1 HEBP1 HEPH HEPHL1 HIBADH HK2 HLF HMGCS2 HMGN3 HMOX2 HNMT HOMER3 HPSE2 HSBP1L1 IGF1 IGFBP4 IGFBP5 IL4R IMPDH1 IRAK1 IRX2 ISLR ISM1 JADE1 JAM2 JUNB KANK2 KAT6B KCTD12 KDR KIT KLC3 KLHDC1 KLK12 KMT5B KRT16 KRT17 KRT6A KRT6B KRT6C KRT72 KRT75 KRT77 L3MBTL2 LBP LCN2 LDHA LDLR LDLRAP1 LGR5 LHFPL6 LIFR LIX1L LMO3 LOX LPAR1 LPAR5 LPL LRP1 LRP6 LRRC15 LRRC26 LRRN4CL LTAP1 MAB21L1 MAMDC2 MAOB MAP1A MAP1B MAP2K3 MAP7D1 MARK2 MBD1 MBOAT7 MEAK7 MED31 MELTF MEOX2 MFAP4 MFAP5 MGP MICALL1 MIF MINK1 MITF MMP27 MMRN1 MOB3A MPDZ MRPL17 MRPL49 MRTFB MTARC2 MTCH1 MXD1 MXD3 MXRA5 MYCT1 MYD88 MYLIP NAGS NAPRT NBEA NCAM2 NCOA1 NDFIP1 NDNF NEGR1 NEO1 NFIB NFIX NGF NMRAL1 NOSIP NOSTRIN NOVA1 NPY1R NRP1 NTN4 OASL OAT OGN OLFML1 OLFML3 OMD OPHN1 ORMDL2 OSR1 OSR2 OXGR1 PAIP2B PAK3 PAM PARM1 PBX1 PCDH18 PDGFD PDGFRL PDZRN3 PECAM1 PER3 PGBD5 PGM5 PI16 PID1 PIP PIP4P2 PITX1 PLAGL1 PLD2 PLIN3 PLN PLP2 PLPP1 PLPP3 PLSCR4 PLXND1 PMP22 PNP PNRC1 PODN PODXL PPARD PPIF PRAG1 PRELP PREPL PRG4 PRICKLE1 PROM1 PRRX1 PRUNE2 PTGFR PTGIS PUSL1 QSOX1 R3HDM4 RAI2 RALB RAMP2 RBBP7 RBPMS RCAN2 RECK REEP4 RFTN2 RGPD2 RGS5 RHOBTB3 RHOD RHOJ RHOU RNF150 RNF152 RNF180 RNF38 ROR1 S100A12 S100A7A SBNO2 SCG3 SCIN SDC2 SELENBP1 SEPTIN11 SESTD1 SETMAR SEZ6 SFN SFRP1 SFRP2 SHB SIRT7 SLC60A1 SLC66A1 SLIT2 SLIT3 SMAD4 SMAD9 SMIM10L2A SMOC2 SOBP SORBS1 SORBS2 SOX15 SOX2 SPARCL1 SPRR2F SPRR3 SRSF5 SSC5D SSH3 SSNA1 STAC2 STK17A STK32A STMN2 SYNE3 SYNPO2 TACR1 TBX15 TCF12 TCF4 TFCP2L1 TFPI TIMM13 TIMM50 TIMP2 TIPARP TM4SF18 TMEM119 TMEM14B TMEM150C TMEM204 TMEM47 TMEM63A TMEM63B TNRC6C TNS1 TNS2 TNXB TP63 TPM2 TRAPPC5 TRHDE TRIB3 TRIM2 TRIM48 TRPS1 TSHZ2 TSPAN7 TTC28 TTC3 TXNIP UNC13D UPP1 USB1 UST UTRN UVRAG VDAC2 VEGFA VGLL3 VIM VLDLR VTCN1 WDR74 WDR91 ZBTB16 ZBTB20 ZC3H6 ZEB2 ZNF185 ZNF521 ZNF577 ZNF593 ZNF652 ZNF704 ZNF808 ZNRD2
Column: 12885_2021_8604_MOESM1_ESM.xlsx-Supplementary_Table_6-Supplementary_Table_6_Genes_in_the_module_7_for_normal_sample_in_the_GSE108008_dataset

Genes (1309): AACS AADACL2 ABCA5 ABCD3 ABL2 ACACB ACAD8 ACADL ACADM ACADSB ACER1 ACOT7 ACOT9 ACP3 ACP6 ACSBG1 ACSL1 ACSS3 ACTC1 ACTN1 ACVR2A ADAM12 ADAMDEC1 ADAMTS12 ADAP2 ADCY3 ADCYAP1 ADD3 ADH1B ADIPOQ ADM AFAP1L2 AGA AGR3 AGTR1 AHCY AIF1L AIM2 AJAP1 AKIP1 AKIRIN2 AKR1B10 ALDH1A1 ALDH1A3 ALDH2 ALDH3A2 ALDH5A1 ALDOA ALG3 ALKAL2 ALOX12B ALYREF AMIGO2 ANGPTL1 ANGPTL4 ANKRD22 ANKRD31 ANKRD33B ANKRD35 ANLN ANXA1 ANXA3 ANXA9 AOC3 AOX1 AP2M1 AP2S1 APCDD1 APELA APOBEC3B APOD APOL1 APPL1 AQP1 AQP9 AR AREG ARG1 ARHGAP12 ARHGAP31 ARHGDIA ARHGEF26 ARHGEF6 ARL14 ARL4A ARMCX1 ARMCX3 ARPC1A ASAP3 ASF1B ASL ASPM ASPN ASPRV1 ASS1 ATF7IP2 ATG2B ATG9A ATL1 ATP10B ATP13A1 ATP13A4 ATP1B1 ATP6V1C2 ATP7A AUH AUNIP AURKA AWAT1 AZGP1 B3GNT5 BAIAP2L1 BASP1 BAX BAZ2B BBOX1 BBS2 BCL11A BCL2 BCL2A1 BCL2L11 BEND3 BEX2 BEX4 BFSP1 BHLHE40 BIRC5 BLM BLMH BMAL2 BNC1 BNIPL BOC BORCS7 BPIFC BPY2 BRMS1 BSG BST2 BTBD16 BTC BUB1 C12orf56 C12orf75 C14orf132 C19orf33 C19orf53 C1QC C1QTNF7 C1orf74 C3 C3orf52 C5 C5orf46 C6orf141 C9orf72 CA9 CACNA2D2 CACNB4 CADM1 CADPS2 CALB2 CALCOCO1 CALU CAMLG CAPN14 CAPN3 CAPNS1 CAPNS2 CARD18 CARHSP1 CARM1 CASQ2 CBX7 CCDC146 CCDC167 CCDC3 CCL20 CCL27 CCL5 CCNB1 CCND1 CCNE2 CCNF CCNJL CCNYL1 CCSAP CD14 CD151 CD177 CD1A CD1C CD1E CD207 CD24 CD36 CDA CDC20 CDC25B CDC37 CDC42EP1 CDC45 CDC6 CDCA2 CDCA5 CDCA8 CDCP1 CDH3 CDHR1 CDK1 CDK2AP2 CDK5R1 CDKN2A CDKN3 CDSN CDT1 CEBPA CELSR3 CENPE CENPN CENPW CEP55 CES4A CFAP263 CFD CFH CHAF1B CHAMP1 CHI3L1 CHIC1 CHL1 CHMP4C CHN1 CHP2 CHPF2 CHRDL1 CHST11 CIB1 CKAP2L CKS2 CLCA4 CLDN1 CLDN8 CLEC2B CLIP4 CMIP CMPK2 CMYA5 CNFN CNKSR1 CNN2 CNOT6L CNTNAP2 CNTNAP3 COBL COL11A1 COL4A1 COL4A2 COL5A1 COL5A2 COL6A1 COLGALT1 COQ10A COTL1 COXFA4L2 CP CPM CPNE2 CPXM1 CRBN CREBL2 CREBRF CREG1 CRIP1 CRYAB CSNK2A2 CSPG4 CSRP2 CST6 CTPS1 CTSB CTSC CTSH CTSK CTSL CXCL1 CXCL12 CXCL13 CXCL14 CXCL17 CXCL3 CXCL6 CXCL8 CYB5A CYBRD1 CYP24A1 CYP27A1 CYP27B1 CYP27C1 CYP2J2 CYP3A5 CYP4B1 CYP4F11 CYP4F12 CYP4F22 CYP4F8 CYP4X1 DAPL1 DARS2 DBF4 DCAF4L1 DCBLD1 DCD DCLK1 DCLRE1B DCN DCT DCTN1 DDAH1 DDX39A DDX41 DDX43 DEGS1 DENND1A DENND2B DENND4C DGAT2 DHRS11 DIPK1C DLG2 DLGAP5 DLX3 DMD DMKN DNAJB5 DNAJC5 DPM2 DRAP1 DSC1 DSC2 DSG1 DSG3 DTX3L DUSP6 DYNLRB2 E2F7 ECHDC3 ECT2 EDNRA EDNRB EFEMP1 EGR2 EGR3 EHD2 EIF1AY EIF4E3 EIF4EBP1 ELAVL2 ELL3 ELOF1 ELOVL3 ELOVL4 ELOVL6 EMB EMCN EMP1 EMP2 EMX2 ENAH ENDOU ENO1 ENPP2 ENPP4 EPHA2 EPHB6 EPS8 EPSTI1 ERG ERO1A ETFRF1 ETHE1 ETS2 EXO1 EXOC8 EXPH5 F13A1 FA2H FABP3 FABP7 FAM111B FAM117A FAM13C FAM167A FAM234B FAM50A FAM89B FAM8A1 FANCI FAR2 FAT4 FAXDC2 FBLIM1 FBXO5 FBXO6 FBXW7 FCER1A FCER1G FCGBP FEZ1 FGD3 FGD4 FGFBP2 FGL2 FHL1 FHL2 FHOD3 FKBP11 FKBP5 FLG FLG2 FLNA FLOT2 FMNL2 FOLR3 FOSL1 FOXE1 FOXF2 FOXM1 FOXQ1 FSCN1 FTL FTSJ1 FURIN FUT1 FUT3 FXYD5 GABARAPL1 GABPB2 GAL GAL3ST4 GALNT14 GALNT6 GAN GAS7 GATA3 GATB GATM GCNT2 GCSAM GDE1 GDPD2 GET3 GFRA1 GFUS GGH GGT6 GGTA1 GHR GIMAP2 GIMAP7 GINS1 GIPC2 GJB2 GJB4 GJB6 GLDN GLRX GNA15 GNAI2 GNB4 GNG5 GNLY GOLGA8A GOLGA8N GPD1L GPI GPNMB GPR153 GPR15LG GPR18 GPR39 GPR68 GPRC5A GPRIN1 GPRIN2 GPX1 GPX3 GRAMD1C GREM1 GRN GRTP1 GSDMC GSDME GSPT2 GSTA3 GSTA4 GSTM1 GSTM2 GSTM3 GSTM5 GSTP1 GTF2IRD2B GTSE1 GULP1 GYS1 GZMA GZMB H1-1 H1-4 H2AC14 H2AC4 H2AC8 H2BC12 H2BC12L H2BC14 H2BC3 H2BC9 H3C11 H3C2 H3C3 H3C7 H3C8 H4C13 HACL1 HAL HAS3 HAUS8 HBB HENMT1 HIF1A HJURP HLA-DQB2 HLF HMG20B HMMR HMOX2 HOMER3 HOPX HOXC6 HOXD10 HOXD11 HPGD HPGDS HRH1 HS3ST3A1 HSD11B1 HSD3B1 HSF2BP HSPB1 HSPB3 HYAL4 HYOU1 ICAM1 ID1 ID4 IDE IDNK IFI27 IFI35 IFI44 IFI6 IFIT1 IFIT3 IFITM2 IFITM3 IFRD2 IGF2BP2 IGFBP2 IGFBP5 IGFBPL1 IGFL1 IGIP IL12RB2 IL17D IL18 IL1B IL20RA IL24 IL32 IL33 IL36G IL37 IL4R IL6 IL7 IL7R INHBA INSYN1 INTU IRAG2 IRF7 IRF9 IRS2 IRX3 ISG15 ISG20 ISL1 ISOC1 ITGA3 ITGA5 ITGB4 ITGBL1 ITM2A ITPA ITPR2 ITPRID2 JADE1 JAM2 JOSD1 JPT1 JUN JUNB KAT2B KBTBD7 KCNJ15 KCNJ2 KCTD12 KDM5D KIF11 KIF14 KIF18A KIF18B KIF20A KIF2C KIF4A KIT KLF7 KLF8 KLHDC7B KLHL6 KLK1 KLK12 KLK13 KLK7 KLK8 KNL1 KRABD1 KRT1 KRT10 KRT13 KRT15 KRT16 KRT18 KRT2 KRT23 KRT24 KRT4 KRT6A KRT6B KRT75 KRT77 KRT80 KRT9 KRTDAP KYNU L3MBTL4 LAD1 LAMB3 LAMB4 LAMC2 LAMP5 LANCL1 LCE1B LCE2B LCE3D LCN2 LEMD1 LGALS1 LGALS3BP LGALSL LGR6 LHFPL2 LIFR LIPG LMNB2 LONP1 LONRF1 LPCAT1 LRFN5 LRP4 LRRC4 LRRK2 LRRN4CL LSM7 LSP1 LTBP1 LUM LVRN LXN LY6D LY6G6C LY75 LYAR LYN LYPD5 LYPD6B LYPLAL1 LYVE1 LYZ MAB21L3 MACC1 MAD2L1 MAGEA4 MAGEH1 MALL MAMDC2 MAML2 MAOA MAP1B MAP2 MAP3K20 MAP7D1 MARK1 MATCAP2 MCCC1 MCEE MCM5 MCRS1 MCUB MCUR1 MEAK7 MED10 MED15 MEGF9 MELK MET MFAP2 MFAP5 MFHAS1 MFSD6 MGST2 MICALL1 MICB MID1IP1 MIF MIPEP MKI67 MLANA MMEL1 MMP1 MMP10 MMP12 MMP13 MMP14 MMP3 MMP9 MN1 MOSPD2 MPZ MRPL28 MRPL4 MRPL41 MSMB MSR1 MT2A MUC15 MUCL1 MVP MX1 MXD1 MYBL2 MYDGF MYEF2 MYH14 MYH3 MYH9 MYO1B MYOM2 N4BP2L1 N4BP2L2 NABP1 NAGS NANOS1 NAP1L2 NAPA NAPRT NAV1 NCAPG NCAPH NDC80 NDN NDNF NDRG2 NEBL NEFL NEFM NEK2 NELL2 NEO1 NETO2 NEU1 NFAT5 NFE2L3 NID2 NLGN4X NLRP10 NME4 NME7 NMU NNMT NOB1 NOC4L NOCT NOLC1 NPM3 NPY1R NR2E1 NR3C2 NREP NRG1 NRIP1 NRIP3 NRN1 NRP2 NT5E NUAK1 NUF2 NUSAP1 NXT1 NYNRIN OAS2 OAS3 OASL OCA2 OCLN ODC1 OGFRL1 OGN OLFM2 OR2A4 ORAI3 OSMR OSR1 OXCT1 P2RY13 P2RY14 P2RY2 PACS1 PAIP2B PALD1 PALMD PAM16 PAMR1 PAN3 PANK1 PAQR4 PAQR6 PARM1 PARP12 PBK PCGF1 PCLAF PCP4 PDAP1 PDK4 PDP1 PDPN PDXK PDZD2 PDZK1 PDZK1IP1 PECR PEG3 PEX1 PEX11B PGAP1 PGAP4 PGBD5 PGRMC2 PHLDA1 PHYH PHYHIP PI15 PI3 PIK3C2B PIK3C2G PIK3R1 PINX1 PIP PIP4P2 PIR PITX1 PKIA PKIB PKM PLA2G4D PLA2R1 PLAGL1 PLAT PLAU PLAUR PLEC PLEK2 PLEKHG1 PLEKHH1 PLIN1 PLIN3 PLLP PLN PLOD1 PLOD2 PLOD3 PLP1 PLPP3 PLXDC2 PLXNB2 PM20D1 PMEL PMEPA1 PMM2 PNLIPRP3 PNP PNPLA3 PNPT1 POF1B POLE2 POLR3G PON3 POPDC3 POU2F3 PPARD PPARGC1A PPFIA4 PPIF PPIL1 PPL PPM1G PPM1L PPP1CA PPP1R14B PPP1R18 PPP2R1A PPP2R2C PPP4C PPP4R4 PPP6R1 PRAG1 PRELID1 PRKACA PRKCQ PRLR PROS1 PRPF4 PRPS1 PRR9 PRSS23 PRSS27 PRXL2B PSAPL1 PSAT1 PSMB10 PSMG1 PSORS1C2 PSRC1 PTGFRN PTGIS PTGS1 PTGS2 PTHLH PTK6 PTK7 PTPN3 PTPRM PTTG1 PTX3 PUSL1 PXDN PXDNL PXN PYGL QPCT RAB27B RAB31 RAB3B RABAC1 RAC2 RACGAP1 RAI2 RALY RANBP1 RAPGEF4 RAPGEFL1 RASIP1 RASSF6 RBP7 RCAN2 RCC1 RDH12 RDH16 RERG RETREG1 RETSAT RFC4 RGMB RGS1 RHCG RHOD RHOT1 RNASE4 RNASEH2A RNF128 RNF180 RNF19B RORA RPL26L1 RPS4Y1 RPS6KA6 RRAGD RRM2 RSAD2 RSPH1 RSPO1 RTN1 RUVBL1 S100A12 S100A3 S100A7 S100A7A S100A8 S100A9 S100P SACK1A SACK1D SAMD9 SASH1 SAT1 SBSN SCARA5 SCCPDH SCEL SCG5 SCGB1D2 SCGB2A2 SCN7A SCO2 SCUBE2 SEC61A1 SECISBP2L SELENBP1 SELENOP SEMA3E SEMA3G SEMA4B SERPINA1 SERPINA12 SERPINA3 SERPINB1 SERPINB12 SERPINB3 SERPINB4 SERPINB7 SERPINE1 SERPINE2 SERPINF1 SERPINH1 SERTAD4 SESN1 SF3A2 SGCG SGPP2 SH2D5 SH3BGRL2 SH3BGRL3 SH3BP5 SH3KBP1 SH3TC1 SHC1 SHCBP1 SHISAL1 SHKBP1 SIDT2 SIPA1L2 SLAMF7 SLC12A2 SLC15A1 SLC16A1 SLC16A10 SLC16A14 SLC16A9 SLC19A2 SLC20A1 SLC25A39 SLC26A11 SLC27A2 SLC2A1 SLC2A12 SLC39A2 SLC39A4 SLC3A2 SLC44A5 SLC46A2 SLC46A3 SLC47A1 SLC6A8 SLC7A11 SLC7A5 SLCO2A1 SLIT2 SLITRK4 SLPI SMARCAD1 SMCO4 SMIM3 SMOX SMPDL3A SNRNP25 SNRNP40 SNRPA SNRPB SNTB1 SNX10 SNX17 SNX21 SOCS3 SORBS1 SOX5 SP8 SPARCL1 SPATA6 SPC25 SPHK1 SPINK5 SPINK6 SPINK7 SPP1 SPRR2B SPRR3 SPRY1 SPRY2 SPRY4 SPTLC3 SPTSSB SRGAP2C SRM SRXN1 SSBP2 STARD4 STC1 STC2 STEAP1 STEAP1B STMN2 STOML2 STON2 STX19 STX5 STXBP5 STXBP6 STYXL1 SUGCT SULF1 SULF2 SULT1E1 SUSD2 SVIP SYNM SYNPO2 SYT17 TACC3 TAGLN2 TBC1D12 TBC1D4 TCEA3 TCEAL3 TCEAL8 TCF19 TCN1 TEAD4 TENM2 TFPT TGFA TGFBR3 TGM1 THEM5 THRB THRSP THY1 TICAM1 TIFA TIGAR TIMP1 TIMP4 TIPE1 TIPE3 TIPIN TK1 TLCD4 TLR2 TM4SF1 TM7SF3 TM9SF4 TMEM125 TMEM131L TMEM200A TMEM237 TMEM255A TMEM45A TMEM47 TMEM54 TMPRSS11D TMPRSS4 TMSB10 TNC TNFRSF10B TNFRSF12A TNFRSF19 TNFRSF21 TNFSF10 TNIP3 TNMD TNNC1 TNNI3K TNS1 TOP2A TP53I3 TPD52 TPD52L2 TPPP TPPP3 TPRG1 TPSB2 TPX2 TRAF3IP3 TRAM1L1 TRAPPC8 TREM1 TRIM63 TRIP10 TRIP13 TRMT6 TSHZ3 TSLP TSPAN33 TSPAN8 TTC39B TTK TUBB4A TUBE1 TUBG1 TXNIP TYMP TYRP1 UAP1 UBE2C UBE2M UBE2S UBE2T UBL3 UGT1A6 UHRF1 ULBP2 ULBP3 UNC5CL UPP1 UQCRC1 USB1 USP54 VAMP2 VAV2 VAV3 VEGFA VEGFC VKORC1 VLDLR VMP1 VNN1 VPS36 VPS37A VPS72 VSIG10L VSNL1 VWA5A WARS1 WDR54 WIF1 WNT16 WNT2B WNT5A XG YDJC YKT6 ZBTB16 ZC2HC1A ZC3H6 ZDHHC23 ZG16B ZNF232 ZNF254 ZNF273 ZNF385D ZNF432 ZNF439 ZNF469 ZNF471 ZNF571 ZNF593 ZNF652 ZNF658 ZNF662 ZNF675 ZNF677 ZNF682 ZNF711 ZNF793 ZNF879 ZNF91 ZSCAN16 ZYG11A ZYX
Column: 12885_2021_8604_MOESM1_ESM.xlsx-Supplementary_Table_18-Supplementary_Table_18_Differentially_expressed_genes_when_cSCC_compared_with_AK_samples_in_dataset_GSE45216-98774

Genes (641): AACS AADACL2 ABCA12 ABL2 ACER1 ACOT9 ACP3 ACSBG1 ACSL1 ACSL5 ACTN1 ACVR2A ADAM23 ADH7 ADIRF AGA AHCY AIM2 AKIP1 ALDH1A1 ALDH1A3 ALDH2 ALDH3A2 ALOX12B AMIGO2 ANKRD22 ANKRD35 ANLN ANXA1 ANXA3 ANXA9 APCDD1 APOD APOL1 AR ARG1 ARHGDIA ARHGEF26 ARL4C ARMCX1 ASAP3 ASF1B ASPRV1 ASS1 ATF7IP2 ATL1 ATP10B ATP1B1 ATP6V1C2 ATP7A AUH AVPI1 AZGP1 BAIAP2L1 BAX BAZ2B BBOX1 BCL11A BEX2 BHLHE40 BLMH BLNK BMAL2 BNIPL BORCS7 BPIFC BSG C12orf75 C19orf33 C19orf53 C1QC C1orf74 C4orf36 C5orf46 C6orf141 C9orf72 CA9 CACNB4 CAMK2N1 CAPN14 CAPNS2 CARD18 CASP14 CCDC167 CCDC3 CCL19 CCL20 CCN6 CCNJL CD1A CD1C CD1E CD207 CD226 CD36 CDC20 CDC25B CDC37 CDC42EP1 CDC6 CDCA2 CDCP1 CDH3 CDK2AP2 CDKN2A CDKN3 CDSN CEBPA CENPW CEP55 CFAP263 CHL1 CHMP4C CHP2 CHST11 CIB1 CLCA4 CMYA5 CNKSR1 COL4A1 COL4A2 COL5A1 COL6A1 COMP COQ10A COXFA4L2 CPA4 CPM CPNE2 CREBL2 CREG1 CRYAB CSNK2A2 CSPG4 CST6 CWH43 CXCL1 CXCL12 CXCL3 CXCL6 CXCL8 CXCR2 CYB5A CYBRD1 CYP27A1 CYP27B1 CYP2R1 CYP4F22 CYP7B1 DACT1 DAPK2 DAPL1 DCAF4L1 DCBLD1 DCT DCTN1 DDX39A DEGS1 DENND2B DGAT2 DHRS11 DLGAP5 DLX3 DMKN DSC1 DSG1 DSG2 EDNRB EGLN3 EGR2 EGR3 EHD2 EIF4EBP1 ELF3 ELOVL4 ELOVL6 ELOVL7 EMB ENDOU ENO1 ENPP2 EPHA2 EPHB6 ERO1A ETFDH ETFRF1 ETHE1 ETS2 EXOC8 F3 FABP3 FAM13C FAM167A FAS FAXDC2 FBLIM1 FEZ1 FGL2 FHL2 FLG FLG2 FLNA FMNL2 FOSL1 FOXQ1 FSCN1 FTL FXYD5 G0S2 GAN GAS7 GATA3 GATB GATM GCNT2 GCNT4 GDA GDE1 GFUS GGT6 GGTA1 GIMAP2 GIMAP7 GLRX GNA15 GNAI2 GNLY GPI GPR68 GPRC5A GPRIN2 GPX3 GRAMD1C GRAMD2A GREM1 GRHL1 GSDME GSTA3 GSTA4 GSTM1 GSTM2 GYS1 H1-4 H2AC14 H2AC4 H2AC8 H2BC14 H2BC9 H3C11 H3C2 H3C7 H3C8 H4C13 HACL1 HAL HAUS8 HBB HCAR3 HLA-DQB2 HLF HMCN1 HMGCR HMGCS1 HMMR HPGD HRH1 HS3ST4 HSPB3 ICAM1 ID4 IDE IFI27 IFRD2 IGF2BP2 IGFBP2 IGFBP5 IGFBPL1 IL12RB2 IL18 IL1B IL20RA IL24 IL4R IL7 INHBA ISG15 ISG20 ITGA3 ITGA5 ITGBL1 ITM2A JOSD1 JPT1 JUN KANK4 KAT2B KCNJ2 KDM5D KIF14 KIF18A KIF18B KIF20A KIF4A KIT KLF7 KLK1 KLK12 KLK5 KLK7 KRT1 KRT10 KRT13 KRT15 KRT18 KRT19 KRT2 KRT23 KRT25 KRT77 KRT78 KRT80 KRT9 KRTDAP LAMB3 LAMB4 LAMC2 LAMP5 LCE1B LCE2B LCN2 LEMD1 LGALS1 LGALS3BP LGALSL LGR6 LHFPL2 LIMCH1 LIPG LMNB2 LONRF1 LOX LPCAT1 LRP4 LRRC4 LRRK2 LSM7 LTBP1 LY6G6C LY75 LYAR LYPD5 LYPD6B LYPLAL1 MACC1 MAL MANSC1 MAP2 MAP3K20 MBOAT2 MCEE MCM5 MCRS1 ME1 MED10 MED15 MET MFAP2 MFSD6 MIF MIPEP MKI67 MLANA MMP1 MMP10 MMP12 MMP13 MMP14 MMP3 MMP9 MRPL41 MT2A MUC15 MUCL1 MVP MYADM MYDGF MYEF2 MYZAP NAP1L2 NDN NDRG2 NEBL NEU1 NFE2L3 NLRP10 NME7 NMU NOB1 NOCT NPR3 NRG1 NRIP1 NRN1 NRP2 NT5E NUAK1 NXT1 OASL ODC1 OLFM2 ORAI3 OXCT1 P2RY13 P2RY14 PACS1 PALD1 PAM16 PANK1 PAQR4 PAQR6 PARM1 PCGF1 PDGFC PDP1 PDPN PDZD2 PDZK1IP1 PGRMC2 PHLDA1 PHYH PIK3C2B PIK3C2G PIP4P2 PIR PITX2 PLA2R1 PLAT PLAU PLAUR PLBD1 PLEC PLEK2 PLEKHG1 PLIN3 PLOD1 PLOD2 PLOD3 PLP1 PLXDC2 PLXNB2 PMEL PMEPA1 PMM2 PNLIPRP3 PNPLA3 POF1B PON3 POPDC3 PPL PPM1L PPP1R14B PPP1R18 PPP2R1A PPP4R4 PRAG1 PRPF4 PRXL2A PSAPL1 PSAT1 PSORS1C2 PSRC1 PTGS2 PTHLH PTK6 PTN PTPRZ1 PUSL1 PXDN PXMP4 PXN QPCT R3HCC1 RAB27B RAB31 RALY RAPGEF4 RAPGEFL1 RCC1 RDH12 RERG RHCG RNF128 RORA RPTN RSPO1 RTN1 RUVBL1 S100A12 S100A7A S100P SACK1A SACK1D SBSN SCEL SCG5 SCUBE2 SDC4 SDR16C5 SEC61A1 SECISBP2L SELE SELENOP SEMA3G SERPINA12 SERPINA3 SERPINB1 SERPINB12 SERPINB13 SERPINB7 SERPINE1 SERPINF1 SERTAD4 SF3A2 SGCE SGPP2 SH2D5 SH3BGRL2 SHISAL1 SIDT2 SLC15A1 SLC16A1 SLC16A10 SLC16A14 SLC16A6 SLC19A2 SLC26A11 SLC37A2 SLC39A2 SLC39A4 SLC46A3 SLC5A1 SLC6A8 SLC7A5 SLCO2A1 SMARCAD1 SMS SNRPA SNRPB SNX10 SNX17 SNX21 SOCS3 SOX7 SPARCL1 SPC25 SPHK1 SPINK5 SPP1 SPRR3 SPRY2 SPRY4 SPTLC3 SPTSSB SRGAP1 SRM ST6GALNAC1 STC1 STEAP1B STON2 STX19 SULF1 SULF2 SULT1E1 SUSD4 SYNPO2 TCEAL8 TCIM TCN1 TEAD4 TGFA TGFB1I1 TGFBI TGFBR3 TGM5 TICAM1 TIFA TIMP1 TMEM125 TMEM170B TMEM45A TMPRSS11D TMPRSS4 TNFRSF12A TNFRSF19 TNIP3 TNS1 TPRG1 TPSB2 TPX2 TRAM1L1 TRAPPC8 TRIM22 TRIM63 TRIP10 TRIP13 TSPAN33 TTC39B TYMP TYR TYRP1 UAP1 UBE2C UBL3 UGDH UHRF1 ULBP2 ULBP3 UPP1 USB1 VEGFA VEGFC VKORC1 VMP1 VNN1 VPS72 VSIG10L WFDC12 XG YKT6 YOD1 ZDHHC23 ZG16B ZNF273 ZNF469 ZNF593 ZNF662 ZNF682 ZNF711 ZSCAN16 ZSCAN31 ZYX
Column: 12885_2021_8604_MOESM1_ESM.xlsx-Supplementary_Table_19-Supplementary_Table_19_Differentially_expressed_genes_when_AK_compared_with_normal_samples_in_dataset_GSE45216-98774

Genes (180): AADACL2 AADACL3 ABHD12B ABHD5 ACAA2 ACER1 ACSBG1 ACSL1 ADGRL3 AIM2 ANGPTL1 ANXA1 ANXA3 APOD AREG ARHGEF26 AWAT1 AWAT2 BLMH BMAL2 BNC1 BPIFC BST2 C3 C7 CA6 CCDC80 CD24 CD68 CDON CEACAM6 CFD CHI3L1 CHP2 CHRDL1 CKS2 CLU CRAT CST6 CXCL10 CXCL11 CXCL12 CXCL13 CXCL8 CXCL9 CYB5A CYBRD1 DAPL1 DDX60L DGAT2 DGAT2L6 DPT DSC1 DSC2 DSG1 DSG3 EIF2AK2 ELMOD1 ELOVL3 ELOVL4 EPGN ERO1A FA2H FADS1 FADS2 FAR2 FASN FAXDC2 FERMT1 FLG FLG2 FNDC1 FOXC1 FRZB GAL GAN GATA3 GATM GBP5 HAO2 HEPHL1 HLF HS3ST6 HSD11B1 IFI44 IFI44L IFIT3 IGFL4 IL24 IL34 IL37 ISOC1 JPT1 KIT KPLCE KPRP KRT1 KRT10 KRT15 KRT2 KRT23 KRT31 KRT77 KRT79 KYNU LCE1A LCE1B LCE1C LCE1F LCE2A LCE2B LCE2C LCE2D LCE6A LGR5 LONRF1 LYN MEOX2 MET MFAP4 MGP MLANA MMP1 MMP10 MMP12 MUCL1 MXD1 MYO1B NABP1 NETO2 NFIB NFIX NID1 ODC1 PI15 PI16 PLEK2 PLLP PM20D1 PMEL PODN PON3 POU2F3 PRELP PSAPL1 PTGDS PTGIS PTGS2 PTHLH RGS1 S100A12 S100A7 S100A7A S100A8 S100A9 SAMD9 SAMD9L SAT1 SCEL SEC14L6 SFRP2 SGPP2 SH3BGRL2 SLIT3 SOSTDC1 SPRR2F SPRR3 SPRR4 STC1 STK17A STMN2 SYNPO2 THRSP TMEM45A TMT1A TNC TYRP1 UPP1 VAV2 ZG16B
Column: 12885_2021_8604_MOESM1_ESM.xlsx-Supplementary_Table_20-Supplementary_Table_20_Differentially_expressed_genes_when_cSCC_compared_with_AK_samples_in_dataset_GSE108008

Genes (51): AADACL3 ABHD12B ABHD5 ACER1 ACSBG1 ACSL1 ADGRL3 APOD AREG AWAT1 AWAT2 CA6 CCL19 CFD CHI3L1 CRAT CST6 CYB5A DGAT2 DGAT2L6 ELOVL3 ELOVL4 FA2H FADS2 FAR2 FAXDC2 GAL HS3ST6 IGFBP3 IL24 KRT79 MET MFAP4 MGST1 MMP1 MMP10 MMP12 MOGAT2 NID1 PLEK2 PM20D1 PPARG PSAPL1 PTHLH SEC14L6 SPRR4 STC1 STK17A THRSP TIMP4 TMT1A
Column: 12885_2021_8604_MOESM1_ESM.xlsx-Supplementary_Table_21-Supplementary_Table_21_Differentially_expressed_genes_when_AK_compared_with_normal_samples_in_dataset_GSE108008

Genes (7): ARHGEF26 GATA3 GATM MMP1 MMP10 POU2F3 PTHLH
Column: 12885_2021_8604_MOESM1_ESM.xlsx-Supplementary_Table_23-Supplementary_Table_23_Association_of_hub_gene_expression_with_patient_overall_survival_for_different_cancer_types

Paper: PMC8306372 (part 2 of 2)
